Paper: PMC13217859 (part 2 of 2)
Source: Rummagene, which extracts columns of genes from supplementary tables. Genes are given as human symbols even where the study used another organism, and not in the table's order.

Column: mmc4.xlsx-Sheet1-Table_S3_GSVA_Gene_Sets
Genes (1359): ABHD3, ABLIM1, ACE, ACE2, ACLY, ACOT4, ACP6, ACSF2, ACSL1, ACSM2A, ACSM2B, ACTA2, ACTN1, ACY1, ADAM33, ADAM8, ADAMDEC1, ADAMTS6, ADAMTSL4, ADCY5, ADGRE1, ADGRE2, ADGRE3, ADGRF1, ADGRG5, ADHFE1, AGBL3, AGMAT, AGR2, AGTR1, AGXT2, AICDA, AIF1, AJAP1, AK3, AKAP10, AKAP12, AKR1C1, AKR7A3, ALDH3B2, ALDH4A1, ALDH8A1, ALOX12B, ALPK2, AMOTL2, AMPD3, ANGPT2, ANGPTL2, ANK2, ANKRD45, ANO2, ANPEP, ANXA8, AOAH, APOBEC3B, APOBEC3G, APOBR, APOC1, APOL3, AQP1, AQP2, AQP3, ARG1, ARID3A, ARID5B, ARL4C, ARMC9, ARSF, ARSL, ART4, ASAP1, ASIP, ASPM, ASPN, ASS1, ATF3, ATP5F1A, ATP5F1B, ATP5F1D, ATP5F1E, ATP5MC1, ATP5MC2, ATP5MC3, ATP5ME, ATP5MF, ATP5MG, ATP5PB, ATP5PD, ATP5PF, ATP5PO, ATP6V0A4, ATP6V0D2, AURKA, AURKB, AZU1, B4GALT3, B4GALT5, BACH1, BANK1, BBOX1, BCL2A1, BCS1L, BDKRB2, BDNF, BHLHE41, BHMT, BHMT2, BICC1, BICDL1, BIRC3, BLK, BLNK, BMPER, BMX, BPI, BPNT2, BRCA1, BSG, C11orf87, C1QA, C1QB, C1QC, C1R, C1S, C2, C4A, C4B, C4BPA, C4BPB, C5, C6, C6orf47, C8A, C9, CA12, CALB1, CALCRL, CALD1, CALR, CALU, CAMP, CANX, CASP1, CASP10, CATSPER3, CAVIN1, CCDC102B, CCDC106, CCDC160, CCDC198, CCDC80, CCDC81, CCL15, CCL17, CCL18, CCL20, CCL22, CCL23, CCL28, CCL3L1, CCL7, CCL8, CCN1, CCN2, CCNB1, CCNB2, CCND2, CCNE1, CCR3, CD101, CD14, CD160, CD163, CD177, CD19, CD1E, CD200R1, CD209, CD22, CD226, CD24, CD244, CD247, CD28, CD300A, CD300C, CD300E, CD300LF, CD33, CD37, CD38, CD3D, CD3E, CD3G, CD4, CD5, CD5L, CD68, CD72, CD79A, CD79B, CD80, CD83, CD8A, CD8B, CD9, CDC20, CDH1, CDH16, CDH3, CDHR5, CDK2, CDK4, CDKL2, CDKN1A, CDKN3, CDS2, CDSN, CEACAM1, CEACAM3, CEACAM4, CEACAM5, CEACAM6, CEACAM8, CEMIP, CENPM, CEP55, CEP89, CFB, CFD, CFP, CHAC1, CHDH, CHI3L1, CHIT1, CHRM2, CHST12, CHST2, CHST9, CHUK, CITED1, CKB, CLC, CLCNKA, CLCNKB, CLDN10, CLDN16, CLDN2, CLDN4, CLDN8, CLEC10A, CLEC12A, CLEC12B, CLEC16A, CLEC17A, CLEC1A, CLEC2B, CLEC4A, CLEC4C, CLEC4D, CLEC4E, CLEC4G, CLEC4M, CLEC5A, CLEC6A, CLEC7A, CLEC9A, CLMP, CLNK, CLRN3, CMBL, CNN1, COA1, COA3, COA4, COA5, COA6, COA7, COL14A1, COL17A1, COL3A1, COL4A1, COL4A3, COL4A4, COL4A5, COL5A1, COLEC10, COMTD1, COQ8A, COX10, COX11, COX14, COX15, COX16, COX17, COX18, COX19, COX20, COX4I1, COX4I2, COX5A, COX5B, COX6A1, COX6A2, COX6B1, COX6B2, COX6C, COX7A1, COX7A2, COX7A2L, COX7B, COX7B2, COX7C, COX8A, COX8C, COXFA4, COXFA4L2, CPE, CPVL, CPXM2, CPZ, CR2, CRABP2, CRISP3, CRYAA, CRYAB, CSAG3, CSF1R, CSF2RA, CSF2RB, CSF3R, CST3, CST6, CSTA, CSTB, CTLA4, CTNND2, CTSG, CTSS, CTXN3, CUBN, CXCL1, CXCL10, CXCL11, CXCL12, CXCL13, CXCL14, CXCL2, CXCL3, CXCL5, CXCL8, CXCL9, CXCR2, CYBA, CYBB, CYC1, CYCS, CYP27B1, CYP4A22, CYS1, DAB2, DAO, DAPP1, DCANP1, DCDC2, DCN, DCT, DCXR, DDAH1, DDR2, DEFA1, DEFA3, DEFA4, DERL1, DERL2, DERL3, DHDH, DKK1, DLC1, DMAC2L, DMGDH, DMRTA1, DNAJC15, DNAJC3, DNM3, DRC10, DSC1, DSG1, DSP, DST, DTX1, DUSP1, DYRK1A, E2F3, EBI3, ECM1, ECSCR, EDEM2, EDEM3, EFHD1, EGFL6, EGFR, EGR1, EGR2, EIF2AK2, ELANE, ELOVL2, EMC9, EMCN, EME2, EMILIN1, EMX1, EN2, ENPP1, ENPP4, ENTPD1, EPB41, EPCAM, EPCIP, EPO, ERAP1, EREG, ERGIC2, ERO1A, ERVMER34-1, ESAM, ESM1, ETAA1, ETNK2, ETS1, EVPL, EXT1, F12, F3, FABP1, FAM110C, FAM151A, FAM180A, FAM184A, FANCI, FANK1, FBLN7, FBN1, FBXL2, FCER1A, FCER1G, FCER2, FCGR1A, FCGR2A, FCGR2B, FCGR2C, FCGR3A, FCGR3B, FCRL1, FCRL2, FCRL3, FCRL4, FCRL5, FCRLA, FCRLB, FDCSP, FFAR2, FGF1, FGF5, FGFBP1, FGR, FILIP1L, FLG, FLNA, FLT1, FLT3, FMN2, FMO1, FN1, FNDC8, FOLR2, FOXF2, FOXI1, FOXP3, FPR2, FRMD7, FST, FSTL1, FTCD, FUT7, FXYD4, G0S2, G6PC1, GADD45B, GALNT14, GALNT2, GAPT, GART, GATA3, GBP1, GBP2, GBP4, GCH1, GCSAM, GFI1B, GFRA1, GGACT, GGH, GINS2, GJA1, GJB2, GLIS1, GLIS3, GLOD5, GLS, GLT8D2, GLUL, GLYAT, GMIP, GNA15, GNE, GNG7, GOLT1B, GON4L, GP1BA, GP5, GP6, GP9, GPNMB, GPR143, GPR176, GPR183, GPRC5D, GPX3, GRAP2, GREM1, GREM2, GRIK2, GRK3, GUCY1A2, GYPA, GYPB, GYPE, H4C4, HABP2, HAO2, HAVCR1, HAVCR2, HCAR3, HERC5, HERC6, HERPUD1, HEY1, HHEX, HLA-DMA, HLA-DMB, HLA-DOA, HLA-DOB, HLA-DPA1, HLA-DPB1, HLA-DQA1, HLA-DQA2, HLA-DQB1, HLA-DQB2, HLA-DRA, HLA-DRB1, HLA-DRB3, HLA-DRB4, HLA-DRB5, HMMR, HMX1, HNF1A, HNF1B, HOGA1, HOMER2, HOOK1, HOPX, HOXD3, HP, HPD, HPRT1, HS3ST1, HS6ST2, HSD17B2, HSPA12A, HSPA2, HSPB3, HTRA1, HVCN1, HYKK, HYOU1, ICAM1, ICAM4, ICOS, IDO1, IER3IP1, IFI27, IFI30, IFI35, IFI44, IFI44L, IFI6, IFIT1, IFIT2, IFIT3, IFIT5, IFITM1, IFITM2, IFITM3, IFNG, IFNL1, IFNL2, IFNL3, IGFBP7, IGH, IGHMBP2, IGIP, IGK, IGL, IGLL1, IGLL5, IGSF6, IKBKB, IKBKG, IKZF2, IL10, IL10RA, IL12A, IL12B, IL12RB1, IL16, IL17RB, IL18, IL19, IL1A, IL1B, IL1R1, IL1RAP, IL1RN, IL20, IL23A, IL23R, IL26, IL27, IL31RA, IL37, IL38, IL3RA, IL6, INHBA, INSIG1, INSRR, IRAG2, IRAK1, IRAK2, IRAK3, IRAK4, IRF4, IRX5, ISG15, ISG20, ITGA3, ITGA6, ITGA8, ITGAX, ITGB4, ITGB8, IVL, JUNB, JUP, KCNH6, KCNJ1, KCNJ11, KCNJ16, KCNMB2, KCTD14, KDELR2, KDR, KEL, KIF12, KIRREL3, KITLG, KLF1, KLHL6, KLK11, KLK7, KLK8, KLRF1, KLRG1, KMO, KNG1, KRT1, KRT14, KRT15, KRT16, KRT2, KRT34, KRT5, KRT6A, KRTAP1-5, KRTAP3-1, L1CAM, LAG3, LAMA3, LAMB2, LAMP3, LATS2, LAYN, LCE2B, LCN2, LDB2, LEF1, LGALS1, LGALS12, LGALS3BP, LGALS4, LGALS7, LGALS9, LGALS9B, LGALS9C, LGSN, LHX1, LILRA1, LILRA2, LILRA3, LILRA4, LILRA5, LILRA6, LILRB1, LILRB2, LILRB3, LILRB4, LILRB5, LIPG, LMAN2, LMNB1, LMOD1, LOC102723407, LOXL4, LPGAT1, LRP2, LRP5, LRRC19, LRRC32, LTB4R, LTF, LUM, LY6D, LY6E, LY6G6D, LY6K, LY75, LY86, LYVE1, LYZ, MACC1, MAN1A1, MANEA, MANF, MAP2K1, MAP2K4, MAP2K6, MAP3K20, MAP3K3, MAP3K4, MAP3K7, MAP3K8, MAPK8, MARCKS, MARCO, MCM10, MCM2, MDC1, MEF2B, MEF2C, MEFV, MEGF10, MEIS2, MERTK, MFAP4, MFAP5, MFGE8, MGARP, MGLL, MGP, MIB1, MIOX, MITF, MKI67, MKX, MLANA, MLPH, MMP19, MMP2, MMP25, MMP8, MMRN1, MN1, MNDA, MPEG1, MPO, MRC1, MRPL23, MRPS15, MS4A1, MS4A2, MS4A4A, MS4A6A, MS4A7, MSC, MSR1, MT-ATP6, MT-ATP8, MT-CO1, MT-CO2, MT-CO3, MT-CYB, MT-ND1, MT-ND2, MT-ND3, MT-ND4, MT-ND4L, MT-ND5, MT-ND6, MTF1, MX1, MX2, MXRA5, MXRA8, MYBL1, MYD88, MYDGF, MYL9, MYPN, MZB1, MZF1, NAMPT, NAT8, NCAM1, NCAPG, NCOA2, NCR1, NCR2, NCR3, NDC80, NDUFA1, NDUFA10, NDUFA11, NDUFA12, NDUFA13, NDUFA2, NDUFA3, NDUFA5, NDUFA6, NDUFA7, NDUFA8, NDUFA9, NDUFAB1, NDUFAF1, NDUFAF2, NDUFAF3, NDUFAF4, NDUFAF5, NDUFAF6, NDUFAF7, NDUFAF8, NDUFB1, NDUFB10, NDUFB11, NDUFB2, NDUFB3, NDUFB4, NDUFB5, NDUFB6, NDUFB7, NDUFB8, NDUFB9, NDUFC1, NDUFC2, NDUFS1, NDUFS2, NDUFS3, NDUFS4, NDUFS5, NDUFS6, NDUFS7, NDUFS8, NDUFV1, NDUFV2, NDUFV3, NELL2, NEXN, NFASC, NFE2, NFKB1, NFKB2, NFKBIA, NFKBIZ, NHERF4, NIBAN3, NID2, NKX3-2, NLRP12, NLRP3, NME5, NOCT, NOD2, NOS1, NOTCH3, NOX4, NPHS1, NPHS2, NR1H4, NR3C1, NR4A2, NRP1, NT5E, NTF3, NTSR1, NUBPL, NUCB2, NUGGC, OAS1, OAS2, OAS3, OASL, OCA2, OCM, OGDHL, OGT, OLFM4, OLFML3, OLR1, OR2T10, OSBPL10, OSCAR, OSM, OTOF, OVGP1, OXA1L, P2RY8, P3H2, P3H3, P4HA3, PADI1, PAH, PAMR1, PANK1, PARPBP, PATJ, PAWR, PAX2, PAX3, PAX5, PAX8, PCDHGA2, PCDHGA3, PCDHGA7, PCK1, PCLAF, PCSK5, PDCD1, PDCD1LG2, PDE3A, PDE4DIP, PDE8B, PDGFB, PDGFRA, PDGFRB, PDGFRL, PDIA4, PDIA6, PDPN, PDZK1, PDZK1IP1, PDZRN3, PEAR1, PECAM1, PER3, PF4, PF4V1, PGLYRP1, PIAS4, PIGK, PIGR, PILRA, PIPOX, PKHD1, PKLR, PLA2G2D, PLA2G5, PLA2R1, PLAAT4, PLAT, PLAU, PLAUR, PLCL2, PLEK, PLEKHA1, PLEKHA4, PLLP, PLPP4, PLPPR1, PLPPR4, PMEL, PML, PODXL, POGLUT2, POU2AF1, POU3F3, PPBP, PPIB, PPL, PPT2, PRAM1, PRDM1, PRDX2, PRG2, PRKAA2, PRKACB, PRKCH, PRKG1, PRODH, PRODH2, PROM1, PROZ, PRR35, PRRG1, PRSS2, PRSS3, PRTN3, PSG5, PTCHD1, PTGES, PTGS2, PTH1R, PTN, PTPRB, PTPRQ, PTTG1, PVALB, PYHIN1, RAB11FIP3, RADX, RALYL, RANBP3L, RARB, RASD1, RASIP1, RBKS, RBM20, RELA, RELB, REN, RETN, RETREG1, RFESD, RGS13, RHBG, RHD, RIDA, RNASE3, RNASE6, RNASE7, RNF152, RNF182, RNF212B, ROCK1, RPGR, RPRM, RPS9, RSAD2, RSPH1, RYR3, S100A12, S100A2, S100A6, S100A8, S100A9, S1PR5, SALL1, SAMD9, SAMD9L, SCARB1, SCARF2, SCEL, SCIN, SCNN1A, SCNN1G, SCO1, SCO2, SDC1, SDC4, SEC24D, SEC61G, SECTM1, SELE, SEMA3A, SEMA4A, SEMA5A, SEMA6D, SERPINB2, SERPINB3, SERPINB4, SERPINB5, SERPINB7, SERPINB9, SERPIND1, SERPINE1, SERPINE2, SERPING1, SFN, SFRP1, SFRP2, SFXN2, SGK2, SGPP2, SH2B2, SH2D1A, SH2D1B, SH3BGRL, SH3BP5, SHISA3, SHOX, SIGLEC1, SIGLEC10, SIGLEC14, SIGLEC5, SIGLEC6, SIGLEC7, SIM1, SIM2, SKAP2, SLAMF1, SLAMF8, SLC10A2, SLC11A1, SLC12A1, SLC12A3, SLC13A1, SLC13A3, SLC16A12, SLC16A2, SLC16A4, SLC16A5, SLC17A1, SLC17A3, SLC22A11, SLC22A12, SLC22A13, SLC22A2, SLC22A24, SLC22A6, SLC22A7, SLC22A8, SLC24A5, SLC25A4, SLC28A1, SLC30A2, SLC30A4, SLC34A1, SLC34A3, SLC35D3, SLC36A2, SLC3A1, SLC45A2, SLC47A2, SLC4A1, SLC4A4, SLC4A9, SLC5A2, SLC6A13, SLC6A18, SLC6A19, SLC7A13, SLC7A7, SLC7A9, SLCO4A1, SLITRK4, SLPI, SMARCA5, SMPDL3B, SMTNL2, SNCG, SOCS3, SOD2, SOD3, SOSTDC1, SP100, SP110, SPARCL1, SPCS3, SPHKAP, SPI1, SPIC, SPINK5, SPON1, SPP1, SPRR1B, SQSTM1, SSPN, SSR1, SSR3, SSTR1, ST6GAL1, STAB2, STAP2, STAT4, STC1, STXBP6, SULT1C2, SURF1, SUSD5, SVEP1, SYNPO, SYT9, SYTL2, TAB1, TAB2, TAB3, TACO1, TACSTD2, TAF15, TAGLN3, TAP2, TARP, TBX15, TBX18, TBX3, TEK, TFAP2A, TFCP2L1, TFF1, TGM1, TGM2, THBS2, THEMIS2, THY1, TIMD4, TIMMDC1, TIMP2, TIMP3, TIPE2, TLN2, TLR2, TLR8, TM4SF1, TM4SF18, TMEM119, TMEM126B, TMEM130, TMEM174, TMEM207, TMEM213, TMEM47, TMEM52B, TMEM72, TMPRSS4, TNF, TNFAIP2, TNFAIP3, TNFRSF11A, TNFRSF13B, TNFRSF13C, TNFRSF17, TNFRSF1B, TNFSF13B, TNFSF14, TNIP3, TNS1, TOLLIP, TP63, TPD52L1, TPM2, TRABD2B, TRAF1, TRAF6, TRAM1, TRAM2, TRAP1, TRAT1, TREM1, TREML1, TREML2, TREML4, TRHDE, TRIM10, TRIP4, TRPC4, TRPV5, TSC22D1, TSPAN1, TSPAN12, TSPAN9, TSPO2, TTC19, TUBA4A, TULP1, TWIST1, TYMS, TYR, TYROBP, TYRP1, UACA, UBD, UBE2C, UBE2N, UBL4B, UGGT1, UGT1A9, UGT2A3, UGT2B7, UGT3A1, UGT8, ULBP1, ULBP2, ULBP3, UMOD, UNC93B1, UPK1B, UPP2, UQCC1, UQCC2, UQCC3, UQCR10, UQCR11, UQCRB, UQCRC1, UQCRC2, UQCRFS1, UQCRH, UQCRHL, UQCRQ, VAT1L, VCAM1, VEGFA, VEGFC, VENTX, VEPH1, VPREB1, VPREB3, VSIG4, VSTM1, VWF, WFDC2, WIF1, WNK4, WNT5A, WNT5B, WT1, WWC1, XBP1, XCR1, XPNPEP2, YAP1, ZBED2, ZFPM2, ZNF318, ZNF324B, ZNF331, ZNF367, ZNF837, ZPLD1, ZSCAN18

Column: mmc7.xlsx-Sheet1-Table_S6_rs2229524_risk_geneotype_PPI-based_gene_clusters
Genes (1710): A2M, A4GALT, ABCA3, ABCB9, ABCC1, ABCC2, ABCE1, ABCF2, ABHD5, ABI1, ABI2, ABL1, ABTB1, ACBD5, ACHE, ACO1, ACOT2, ACOX1, ACSL1, ACTR3, ACTR3C, ACTR5, ACVR1, ADAM10, ADAM17, ADAR, ADARB1, ADAT2, ADCY1, ADGRB1, ADGRD1, ADGRG7, ADPGK, AFG2A, AFTPH, AGBL2, AGMAT, AGO4, AGTRAP, AHCTF1, AHDC1, AIM2, AK1, AK9, AKAP1, AKAP9, AKIP1, ALG11, ALOX5, ALOX5AP, ALPK1, ALS2CL, ALYREF, AMD1, AMIGO1, AMPH, ANAPC10, ANAPC13, ANAPC16, ANGPT2, ANKRD12, ANKRD40, ANKS1A, ANKS3, ANKS6, ANP32B, AOC3, AP1S3, AP3B1, APAF1, APBB1, APC, APH1B, APOBEC3G, APOL1, AQP9, AREL1, ARF6, ARG1, ARHGAP25, ARHGAP5, ARHGAP9, ARID4A, ARID4B, ARL4C, ARMCX2, ARPC1B, ARPC2, ARPC5, ARRDC3, ASAH1, ASAH2B, ASCC3, ASH1L, ASIC1, ASIC3, ASIP, ASNS, ASPH, ASXL1, ATAD2B, ATAD3A, ATAT1, ATF4, ATF6, ATF7IP, ATG10, ATG12, ATG16L2, ATG3, ATG7, ATN1, ATOX1, ATP1A1, ATP2A1, ATP2A2, ATP6V0B, ATP6V0E1, ATP6V0E2, ATP6V1A, ATP6V1B2, ATP6V1E2, ATP6V1G1, ATP9B, ATRX, ATXN1, ATXN7, ATXN7L3B, AVL9, AXIN2, B4GALT4, BACE1, BACH1, BAHD1, BATF2, BAZ1A, BBIP1, BBS2, BBX, BCAS1, BCL10, BCL11B, BCL6, BCL9, BCL9L, BCLAF3, BDH1, BECN1, BEND3, BEX3, BICD2, BID, BIN1, BIN2, BIRC6, BLMH, BLOC1S2, BLTP1, BLZF1, BMAL1, BMP1, BMP2K, BMS1, BNIP2, BOD1L1, BORCS8, BRAF, BRAP, BRCA1, BRD8, BRSK1, BRSK2, BRWD1, BUD31, C12orf43, CABP5, CACNA1B, CACNA1D, CACNA1E, CACNA1H, CACNB2, CACNB4, CACUL1, CALB1, CALCOCO1, CALCOCO2, CALM3, CAMK2G, CAMK2N1, CAMKK1, CAMKK2, CAND2, CAP1, CAPN5, CAPZA2, CARD8, CARMIL2, CASP1, CASP4, CASP5, CASP8, CASP9, CBFA2T2, CBL, CBX2, CBX5, CCDC106, CCDC186, CCDC34, CCM2, CCND3, CCNDBP1, CCNE1, CCNF, CCNH, CCNI2, CCR7, CD248, CD27, CD300A, CD3D, CD3G, CD5, CD53, CD55, CD8B, CDC25B, CDC40, CDC5L, CDC73, CDH1, CDH26, CDK14, CDK18, CDK19, CDK20, CDK5R1, CDKN1A, CDKN1C, CDS2, CDYL2, CEACAM4, CELF2, CELSR1, CELSR2, CENPC, CEP152, CEP350, CEP63, CEP85, CERS5, CERT1, CETP, CFAP70, CFLAR, CGAS, CHCHD10, CHD1, CHD2, CHD7, CHD9, CHI3L2, CHMP1B, CHRNB2, CHRNE, CHRNG, CHUK, CISH, CITED2, CLCN2, CLEC10A, CLEC4A, CLEC4D, CLEC4E, CLEC7A, CLIP1, CLIP3, CLK3, CLK4, CLNK, CLP1, CLSTN1, CMBL, CNEP1R1, CNGB1, CNOT11, CNOT12, CNOT8, COL5A2, COL6A1, COL6A6, COL9A2, COL9A3, COP1, COPS5, COX14, COX7A2, CPD, CPNE7, CPPED1, CPSF4, CPT2, CRABP2, CRADD, CREB1, CRNKL1, CROCC, CSE1L, CSF3R, CSNK1D, CSNK1E, CSNK2A2, CTNNB1, CTNND1, CTSC, CTSF, CTSS, CUL3, CUTA, CUX2, CWC22, CXCL2, CXCL5, CYB5R2, CYB5R4, CYRIA, CYRIB, CYTH4, CYTIP, DAAM2, DACT1, DAG1, DAP3, DAPK2, DAZAP1, DCAKD, DCLRE1C, DCP2, DCTN4, DCUN1D1, DDIT3, DDX11, DDX18, DDX19A, DDX24, DDX51, DDX54, DEGS1, DEGS2, DENND11, DENND1A, DERL2, DGAT2, DGCR8, DGKA, DHCR24, DHTKD1, DHX33, DHX34, DHX37, DHX8, DICER1, DISC1, DLAT, DLD, DLK2, DLL1, DMXL2, DNAAF5, DNAH14, DNAH17, DNAJA3, DNAJB13, DNAJC27, DNAJC5B, DNHD1, DNMT1, DOCK2, DOCK3, DOCK4, DOCK8, DOT1L, DPEP2, DPH5, DPPA4, DPY19L2, DROSHA, DSN1, DTX1, DTX4, DUS1L, DUSP1, DUSP19, DVL1, DXO, DYNLT1, E2F1, E2F6, EAPP, EEIG1, EFNB1, EGLN1, EGLN2, EGR1, EGR2, EGR3, EHD4, EI24, EID2, EIF1AX, EIF3B, EIF5B, ELAVL1, ELF1, ELK1, ELL, ELMO1, EMC1, EMC7, EMSY, ENG, ENHO, ENO2, ENPP7, ENTPD1, ENTPD2, ENTPD3, ENTR1, EP400, EPAS1, EPC1, EPHB1, EPHB3, EPHB6, EPHX1, EPHX2, EPS15, EPS15L1, ERCC2, ERCC6, ERLIN1, ERN1, ERP44, ESR2, ETS1, ETV4, ETV5, ETV6, EVC, EVL, EXOC1, EXOC3L1, EXOC4, EXOC6, EXOC7, EXOC8, EXOSC6, EYA3, EZH1, F12, F2RL1, FADS1, FAHD1, FAHD2A, FAHD2B, FAM111A, FAM241B, FAM8A1, FAN1, FANCA, FANCB, FANCL, FAP, FAS, FASN, FAT1, FAXDC2, FBLN2, FBRSL1, FBXL5, FBXO44, FCGR2A, FCGR2B, FCHO2, FCSK, FDXR, FECH, FER, FES, FGFRL1, FGGY, FGL2, FHIT, FIG4, FIP1L1, FKBP4, FKBP5, FLCN, FLT1, FLT3, FNBP4, FNIP1, FOS, FOSB, FOXJ1, FOXP1, FOXP3, FOXP4, FOXRED2, FPR1, FPR2, FRAT1, FRMD5, FRS3, FTSJ1, FXYD7, FZD1, G0S2, GAB1, GAB2, GABARAP, GABARAPL1, GABBR1, GALNT12, GAN, GAPT, GAR1, GATA3, GBP1, GBP2, GBP5, GCC1, GCSAM, GDPD5, GEMIN4, GFUS, GGT7, GHITM, GHRL, GIGYF2, GINS1, GIPC3, GIPR, GIT2, GK, GLIPR1, GLOD4, GLRX, GMFG, GNA11, GNAI3, GNAL, GNB4, GNRH1, GOLGA4, GOLGA7, GOLGB1, GP5, GPD2, GPHN, GPHRB, GPR137B, GPR141, GPR146, GPR65, GPRASP2, GPRC5B, GPSM2, GPT, GRAP2, GRB10, GRHPR, GRIN3A, GSN, GSTM3, GSTM4, GSTO2, GTF2B, GTF2H3, GTPBP3, GUCD1, H1-10, H1-2, H1-3, H1-4, H1-5, H2AC12, H2AC20, H2AC21, H2AX, H2BC13, H2BC15, H2BC18, H2BC5, H3-5, H3C13, H3C7, H4C15, HAUS5, HBA2, HBB, HBD, HBEGF, HBG1, HBG2, HBP1, HCFC1, HCLS1, HDAC4, HEBP2, HERC1, HERC2, HERC4, HERPUD1, HEY1, HIF1A, HIF1AN, HLA-DPB1, HLA-DRB5, HLA-E, HMCES, HMGA1, HMGCR, HMGN1, HNRNPA0, HNRNPA1, HNRNPA1L2, HNRNPA3, HNRNPAB, HNRNPD, HNRNPH1, HNRNPM, HPS3, HRAS, HSD17B8, HSF4, HSP90AB1, HSPB1, HSPBAP1, HSPD1, HTATIP2, HTATSF1, HTR2B, ICOS, ICOSLG, IDO1, IER5, IFNAR1, IFNAR2, IFNGR1, IFNK, IFNLR1, IFT140, IFT38, IGF1R, IGF2R, IGSF6, IKBKE, IKZF4, IL10RB, IL11RA, IL13RA1, IL16, IL17RA, IL18R1, IL18RAP, IL1R1, IL1R2, IL1RAP, IL23A, IL24, IL27, IL27RA, IL33R, IL6R, ILF3, IMMT, INF2, ING1, ING3, ING5, INPP5A, INPP5E, INTS6, INTS8, IP6K2, IPO5, IQGAP1, IQGAP2, IRAG1, IRAG2, IRAK3, IRAK4, IRF1, IRF2BP2, IRS1, ISG20, IST1, ITCH, ITGA11, ITGA3, ITGAX, ITM2A, ITM2B, ITPK1, ITPR1, ITPR2, ITPR3, ITSN2, IVNS1ABP, IWS1, JADE1, JAK2, JAML, JARID2, JDP2, JMJD1C, JUN, JUND, KANSL1L, KAT2A, KAT5, KAT6A, KBTBD2, KBTBD7, KCNAB1, KCNC3, KCNE1, KCNE3, KCNH7, KCNJ15, KCNJ2, KCNMA1, KCNMB3, KCNS1, KDELR3, KDM1A, KDM2B, KDM3B, KDM4B, KDM5A, KDM5B, KDM6A, KDM7A, KDM8, KHDRBS1, KHSRP, KIF22, KIF26A, KIF3B, KIF5B, KIFC2, KIN, KLB, KLC2, KLF11, KLF4, KLF7, KLHL12, KLHL18, KLHL2, KLHL21, KLHL24, KLHL27, KLHL28, KLHL7, KLHL8, KMT2C, KMT2E, KMT5A, KMT5B, KPNA1, KPNB1, KRABD3, KRI1, KYNU, LAMB1, LAMC1, LAMP2, LAMTOR3, LAMTOR4, LAMTOR5, LAPTM4B, LAT2, LBR, LCAT, LCOR, LEF1, LENG8, LGMN, LIG1, LILRA2, LIMK2, LIX1, LLPH, LMNA, LMNB2, LOC102724560, LPAR2, LPIN2, LRATD2, LRP1, LRP5, LRPPRC, LRRC47, LRRFIP1, LRRK2, LRRTM2, LRTOMT, LSR, LSS, LTA, LYAR, LYN, LYPD3, MACROD1, MACROH2A1, MAFB, MAML3, MAMLD1, MAOA, MAP1A, MAP1LC3A, MAP2K4, MAP2K6, MAP3K10, MAP3K2, MAP3K3, MAP3K5, MAP3K8, MAP4K4, MAPK1, MAPK10, MAPK11, MAPK13, MAPK14, MAPK8IP1, MAPK9, MAT2A, MAT2B, MATR3, MBD5, MBOAT1, MBOAT2, MBOAT4, MBP, MBTPS1, MCCC2, MCL1, MCM9, MCU, MDC1, ME3, MED11, MED12L, MED13, MED13L, MED17, MED30, MED31, MED6, MEFV, MEN1, MERTK, MEST, METAP1, METAP1D, MEX3B, MFGE8, MICOS10, MIEF1, MIS18A, MIS18BP1, MITF, MKNK1, MKS1, MLANA, MLKL, MMADHC, MMP23B, MMP24, MMP25, MN1, MNDA, MOAP1, MON2, MORN4, MPC2, MPRIP, MR1, MRAS, MRE11, MROH1, MRPS18B, MRPS18C, MSL1, MSRB1, MSRB2, MSTO1, MT1G, MTA1, MTA3, MTHFD1L, MTM1, MTMR3, MTMR4, MTMR6, MTSS2, MTX1, MVK, MVP, MXD1, MYB, MYBBP1A, MYC, MYH10, MYH3, MYO10, MYO1B, MYO1F, MYO5A, MYO5B, MYO5C, MYRIP, NAB2, NABP1, NAMPT, NAP1L1, NAPB, NAT10, NAT14, NAV1, NBN, NCAPG2, NCF1, NCF2, NCF4, NCKIPSD, NCOA1, NCOA2, NDRG2, NDUFA1, NDUFA13, NDUFA9, NDUFB3, NDUFB6, NDUFV2, NEB, NEURL1, NEURL4, NFATC1, NFATC2IP, NFE2L2, NFIL3, NFYA, NGLY1, NHERF2, NIPBL, NKRF, NLE1, NLN, NLRP12, NLRP6, NME6, NME8, NMI, NMNAT1, NOB1, NOC2L, NOD2, NOG, NOL11, NOL6, NOLC1, NONO, NOP10, NOP14, NOP9, NOS3, NOXA1, NPAS2, NPDC1, NPL, NPM1, NPM3, NPR2, NR3C1, NR4A1, NR6A1, NRBF2, NRDC, NRP2, NSD2, NSFL1C, NSL1, NSUN2, NT5C2, NUB1, NUCB2, NUCKS1, NUCLEOLIN, NUDT16, NUDT19, NUDT21, NUFIP1, NUP188, NUP210, NUP214, NUP58, NUP85, NUP98, OAZ2, OCLN, OCRL, ODF2, ORAI2, ORC4, ORMDL2, OSBPL11, OSBPL2, OSBPL6, OSBPL9, OSMR, P3H1, P3H2, PA2G4, PABIR2, PABPC1, PABPC4, PACSIN1, PACSIN2, PAFAH1B3, PAICS, PAK1, PALD1, PAN3, PAQR4, PARP14, PARP4, PARP9, PATZ1, PAX5, PCF11, PCGF3, PCYOX1L, PDCL3, PDE3A, PDE4B, PDE5A, PDE6A, PDS5B, PEDS1, PELI1, PELI2, PELP1, PEX13, PEX14, PEX26, PF4V1, PFAS, PGF, PGK1, PGM5, PGRMC1, PGRMC2, PGS1, PHC1, PHC2, PHETA1, PHF10, PHF19, PHF20, PHF20L1, PHGDH, PHIP, PHKA2, PHKB, PHLDA2, PHLDB3, PI4K2A, PIAS1, PIAS2, PICALM, PIDD1, PIEZO1, PIK3C2B, PIK3C3, PIK3CG, PIK3R5, PIP4P2, PITPNM2, PKD1, PKIA, PKN2, PKNOX1, PLAUR, PLCD3, PLCG1, PLCG2, PLEK, PLEKHA6, PLEKHB1, PLEKHG4, PLEKHG5, PLN, PLPP3, PLXDC1, PLXNA1, PLXNA2, PLXNA3, PNLDC1, PNP, PNPLA7, PODXL2, POLB, POLD1, POLR1E, POLR2J3, POLR3D, POLR3E, POLR3H, POLRMT, POMC, POMP, POU2F2, POU5F1, PPCDC, PPIH, PPM1D, PPM1F, PPM1N, PPP1CB, PPP1R12A, PPP1R12B, PPP1R13L, PPP1R16A, PPP1R3B, PPP1R3D, PPP1R3F, PPP1R3G, PPP1R9A, PPP2CA, PPP2R2A, PPP2R3A, PPP2R3C, PPP2R5A, PPP2R5C, PPP3CA, PPP3CB, PPP4C, PPP4R1, PPRC1, PRDX3, PREX1, PRKAG1, PRKAR1A, PRKAR1B, PRKCB, PRKCZ, PRKDC, PRKX, PRMT5, PROC, PRPF18, PRPF40A, PRR12, PRR14L, PRX, PSD, PSEN1, PSENEN, PSMA1, PSMA2, PSMB10, PSMC3IP, PSMD6, PSMD9, PSTPIP2, PTAFR, PTBP1, PTCH1, PTGER3, PTK7, PTMA, PTPN9, PTPRC, PTPRJ, PTPRS, PTRH2, PTX3, PUS1, PXDN, PYCARD, PYGB, PYGL, PYGM, QPRT, RAB11FIP3, RAB18, RAB21, RAB2A, RAB33B, RAB36, RAB3D, RAB3IP, RAB5A, RABL2B, RAD17, RAD50, RAD51D, RAF1, RALA, RALB, RALBP1, RANBP1, RAP1GAP, RAPGEF3, RARB, RARG, RASA3, RASA4, RASA4B, RB1CC1, RBBP5, RBM11, RBM23, RBM39, RBM5, RBP4, RBPMS, RBPMS2, RBSN, RC3H1, RCAN3, RCC1, RCC2, RCSD1, REG4, REPS2, RER1, RETN, REV3L, RFC2, RGCC, RGS18, RGS2, RGS3, RHOBTB2, RHOBTB3, RHOT1, RHPN1, RILPL2, RIPK2, RIT1, RLIM, RMDN2, RMI1, RMI2, RMND5A, RNASE1, RNASEL, RNF111, RNF114, RNF13, RNF135, RNF144B, RNF146, RNF169, RNF187, RNF208, RNF220, RNF34, RNF41, RNPC3, RNPS1, RO60, ROBO1, ROCK1, ROPN1L, RPAP1, RPGR, RPL12, RPL22, RPL3L, RPL7L1, RPRD1A, RPRM, RPS6KA5, RRAS, RRM2B, RRP1B, RRS1, RSF1, RSRC1, RTKN2, RUBCN, RUBCNL, S100B, SAC3D1, SALL2, SAMD10, SAMSN1, SAP30, SAP30BP, SAP30L, SAR1A, SARNP, SATB1, SCAF11, SCAMP5, SCML2, SCNN1A, SCRG1, SCRIB, SCT, SDC2, SDE2, SDHAF3, SDHB, SDK2, SEC24B, SEC31B, SEC61A2, SEH1L, SELL, SEMA3G, SEMA4D, SEMA6C, SENP3, SEPHS1, SERBP1, SERPINE2, SERPING1, SETD1A, SETD2, SETDB1, SETX, SF3B1, SFI1, SFRP5, SGCE, SGMS1, SGO1, SGSM2, SH2D3A, SH3BP1, SH3RF1, SHC2, SHD, SHLD2, SHOC2, SHPRH, SIAH1, SIGLEC9, SIK1, SIRPD, SKOR1, SLA, SLAMF8, SLC11A1, SLC1A4, SLC22A31, SLC25A33, SLC29A2, SLC39A8, SLC51A, SLC6A9, SLC7A1, SLCO5A1, SLF1, SLU7, SLX9, SMAD1, SMAD3, SMAP2, SMARCA1, SMARCA4, SMARCE1, SMCHD1, SMCR8, SMN1, SMOC1, SMURF1, SMYD5, SNAP23, SNPH, SNTB2, SNX7, SOCS2, SORBS3, SOS2, SOX12, SOX6, SP1, SP100, SP3, SPAG9, SPAST, SPDYE2, SPECC1, SPIN2B, SPN, SPOP, SPOPL, SPR, SPRED1, SPRTN, SPTLC1, SQLE, SRA1, SRBD1, SREBF2, SRGN, SRPK1, SRPK2, SRPX, SSBP3, SSH2, SSPN, SSRP1, ST13, STAG1, STAG2, STAG3, STAM2, STAMBP, STARD3NL, STAT1, STAT3, STAT6, STAU2, STK3, STK38L, STRADA, STRN3, STX10, STX11, STX12, STX1A, STX1B, STX3, STX6, STX7, STXBP1, STXBP3, STXBP5, SUDS3, SUMO4, SUN1, SUPT20H, SUPV3L1, SUSD2, SV2A, SVIL, SYCP3, SYF2, SYK, SYNE1, SYNE2, SYNGAP1, TAB1, TACC1, TAF12, TAF15, TAF1C, TAF2, TAF5L, TAF7, TAF8, TAGAP, TANK, TAP1, TARDBP, TAX1BP1, TBC1D14, TBC1D24, TBC1D7, TBCD, TBK1, TBKBP1, TCEA2, TCEA3, TCEAL3, TCEAL9, TCF3, TCF7, TCF7L1, TCOF1, TEC, TECR, TENT4A, TFAP4, TFDP1, TFG, TGFBR1, TGFBR2, TGFBRAP1, THAP11, THBS3, THEMIS2, THG1L, THOC5, THOP1, THRA, THRAP3, TIAM2, TIFA, TIMM44, TIPE1, TK2, TLE2, TLE5, TLR1, TLR10, TLR2, TLR4, TLR6, TLR8, TLR9, TM7SF2, TMED2, TMED4, TMEM120A, TMEM201, TMEM204, TMEM38B, TMEM8B, TMF1, TNF, TNFAIP2, TNFRSF25, TNFRSF4, TNFSF10, TNFSF13B, TNRC6A, TNRC6B, TNXB, TOMM40, TONSL, TOP1MT, TOPORS, TOR1AIP1, TOX4, TP53, TP53INP1, TPCN1, TPD52L2, TPRN, TRA2A, TRABD2A, TRAF6, TRAFD1, TRANK1, TRAP1, TRAPPC3, TRAPPC5, TRAPPC8, TREM1, TRIB2, TRIM13, TRIM21, TRIM23, TRIM24, TRIM25, TRIM5, TRMT1, TRPC4AP, TRPV1, TSC22D3, TSG101, TSKS, TSLIG3A, TSNARE1, TSPYL2, TTF1, TTN, TUBB4A, TUBG2, TUBGCP3, TUBGCP4, TULP3, TXLNG, TXN, TXNDC5, TXNL4B, TYSND1, UBA3, UBC, UBE2B, UBE2D3, UBE2G2, UBE2L6, UBE2O, UBE2W, UBE4A, UBFD1, UBLCP1, UBN1, UBP1, UBQLN4, UBR2, UBXN2B, UCN, UGT2B11, UGT8, UIMC1, ULK2, ULK3, UNC5A, UPF3A, URB1, URI1, USF1, USP14, USP25, USP3, USP33, USP36, USP38, USP4, USP48, USP49, USP8, USP9X, UTP14A, UTP3, UTRN, UTS2, UVRAG, UXS1, VAMP3, VAMP5, VANGL1, VAPA, VAPB, VARS1, VAV3, VCPIP1, VGLL4, VHL, VPS37A, VPS41, VPS4B, VRK3, VTI1A, WARS1, WASHC3, WASHC4, WDFY3, WDR4, WDR46, WDR48, WDR5, WDR59, WDR90, WIPI1, WLS, WNT10B, WRNIP1, XCR1, XIAP, XPC, XPO5, XPO6, XPOT, XRN1, YAF2, YIPF1, YIPF3, YIPF6, YOD1, YTHDF1, ZBP1, ZBTB16, ZBTB4, ZBTB46, ZC3H7B, ZC3HAV1, ZCCHC8, ZDHHC24, ZDHHC8, ZDHHC9, ZFAND6, ZFHX3, ZFP1, ZFYVE16, ZKSCAN4, ZKSCAN5, ZMAT5, ZMYM3, ZMYND15, ZNF18, ZNF217, ZNF24, ZNF274, ZNF350, ZNF397, ZNF428, ZNF462, ZNF512B, ZNF575, ZNF598, ZNF622, ZNF664, ZNF689, ZNF703, ZNF764, ZNFX1, ZSCAN16, ZSCAN32
